Paper: PMC12442633
Gene lists read by software from the paper's tables and supplementary files (Rummagene). Names were converted to human gene symbols, whatever the organism studied; row order is not kept.

Column: ADVS-12-e03865-s001.docx-0-Name; ADVS-12-e03865-s001.docx-1-Name
Genes (66): BAP1, BRCC3, COPS5, COPS6, CYLD, EIF3F, EIF3H, JOSD1, JOSD2, MYSM1, OTUB1, OTUB2, OTUD1, OTUD4, OTUD7B, PAN2, PARP11, PSMD7, TNFAIP3, UCHL1, UCHL3, UCHL5, USP1, USP10, USP11, USP12, USP13, USP14, USP15, USP16, USP17L2, USP18, USP2, USP20, USP21, USP22, USP25, USP26, USP28, USP29, USP3, USP32, USP33, USP36, USP37, USP38, USP39, USP4, USP42, USP43, USP44, USP45, USP46, USP47, USP48, USP49, USP5, USP50, USP51, USP53, USP54, USP7, USP8, VCPIP1, YOD1, ZRANB1
